Paper: PMC10805101
Source: Rummagene, which extracts columns of genes from supplementary tables. Genes are given as human symbols even where the study used another organism, and not in the table's order.

Column: fgene-14-1292148.nxml-TABLE_1-CYPs
Genes (7): CYP19A1 CYP1A2 CYP24A1 CYP26C1 CYP2R1 CYP2U1 CYP4V2

Column: fgene-14-1292148.nxml-TABLE_2-CYPs
Genes (7): CYP1A2 CYP26B1 CYP2C18 CYP2C9 CYP2D7 CYP39A1 CYP4Z1

Column: fgene-14-1292148.nxml-TABLE_3-CYPs
Genes (7): CYP1B1 CYP26B1 CYP2C9 CYP2W1 CYP39A1 CYP4Z1 CYP51A1

Column: fgene-14-1292148.nxml-TABLE_4-CYPs
Genes (8): CYP1A2 CYP26B1 CYP2R1 CYP2U1 CYP39A1 CYP4V2 CYP4X1 CYP4Z1

Column: fgene-14-1292148.nxml-TABLE_9-Gene
Genes (16): CYP19A1 CYP1A2 CYP1B1 CYP24A1 CYP26B1 CYP26C1 CYP2C18 CYP2C9 CYP2R1 CYP2U1 CYP2W1 CYP39A1 CYP4V2 CYP4X1 CYP4Z1 CYP51A1
